Paper: PMC11304665
Source: Rummagene, which extracts columns of genes from supplementary tables. Genes are given as human symbols even where the study used another organism, and not in the table's order.

Column: 13018_2024_Article_4958.nxml-Table_1-Gene; 13018_2024_Article_4958.nxml-Table_2-Gene
Genes (5): PARVB, NFATC2, DPF3, HIBCH, FTCDNL1
